Paper: PMC10184645
Gene lists read by software from the paper's tables and supplementary files (Rummagene). Names were converted to human gene symbols, whatever the organism studied; row order is not kept.

Column: 41577_2023_Article_877.nxml--Unnamed_0
Caption: JAKs (comprising JAK**1**)  Genetic phenotypes associated with kinasesJAK1JAK2JAK3TYK2BTKITKIRAK4SYK
Genes (8): BTK, IRAK4, ITK, JAK1, JAK2, JAK3, SYK, TYK2
